Source: Rummagene, which extracts columns of genes from supplementary tables. Genes are given as human symbols even where the study used another organism, and not in the table's order.

Genes (801): PEX6, DDX49, GGA3, TOLLIP, VMA22, ABRAXAS2, SFXN2, RIMOC1, LMO3, HPF1, EIF4A2, PICALM, G3BP2, WAC, PALD1, GTF2F1, ATP13A3, MED14, ABHD5, STAT6, MRPL20, ALAD, POLE3, TSR3, LIG4, SCD5, LRRC41, GPT2, IRF2BPL, RAD18, ATXN7L2, SBSN, CSNK2A1, PDHX, H1-10, PEX19, DDX59, AGK, ZRANB2, ZNF654, RO60, TTC39C, RASAL1, SPAST, FLII, TANC2, QTRT1, PUM2, NIT1, CIAO1, AP1M1, PKM, NSD1, CABLES2, RNASEL, YY1AP1, PSME4, DMXL1, DSN1, ANO6, UQCRFS1, GTF2F2, KBTBD11, RAB3IP, USP37, PATZ1, REXO1, MVK, GLRX5, NCEH1, VPS41, LZTS1, SELENOH, JUND, BYSL, ZKSCAN4, PRAME, DTYMK, MIA2, NPTN, HADH, NDUFB10, NIPSNAP1, ZNF830, RIC8A, VPS35, MAPT, PEX3, CNNM3, NSL1, TMEM201, FBRSL1, SLC12A2, RNF150, THAP4, TMEM231, GPAA1, HLA-B, MED31, SUDS3, WDR37, FZD5, GCLM, KIR3DL2, MTFR1L, RAB3D, KPNA3, BAHD1, NMD3, ZC3H3, PUS3, DNAJB14, DENND6A, NCK1, FBXL18, EDRF1, TMX4, UBXN1, PPIL1, MAGOHB, MAFK, ANTXR1, AFF1, CERS2, DSCC1, MFN2, GMPPA, ATF7IP, APPBP2, IGF1R, TUBGCP5, MRPL48, CSTB, SEPSECS, CKAP4, RTTN, TPMT, BICD2, STMN2, SBNO2, ACBD3, CREBBP, HAGH, TLE4, ARHGAP9, ZSCAN21, STAMBP, ZMIZ1, DGKH, ZBTB17, UBXN6, CPAP, ORC6, ZNF559, UBE2G2, ZNF672, HACL2, PMF1, ZBTB7A, EYA3, CCDC59, ATF1, ZNF280C, GMEB2, GGA2, RMI2, TBC1D10A, CCDC125, POLR3F, SREK1, GPS1, CMIP, MAP4K4, FTH1, DHX29, HSPA14, EIF5, CDC6, H2BC26, ZNF160, ZNF813, OXCT1, NAPA, SNX27, ZNF624, UFD1, ARMCX3, EMSY, NRROS, HDAC7, CRACD, ERCC6, TMEM38B, NDUFA5, CIRSR, AGFG2, LYZ, MTX2, PARP9, MARCHF5, SIN3B, NFAT5, DHX34, RBM19, MICU2, MACROD1, LMBRD2, FTSJ1, SLAIN1, MAPK1IP1L, GNA15, RLIG1, NDUFS3, FBXO41, CORO1B, ADAM22, TERF2, LGALS8, L3HYPDH, SYTL2, CENPF, LRP4, PRORP, SS18, CSTF2, PPP2R5E, SECISBP2, XTBD1, VGLL4, KCTD5, NELFCD, ENO2, ACTR10, MRPS14, KLK7, NPHP4, PLXND1, CAST, FAF1, DHX33, ZWINT, WDR75, FBXO30, ANKMY2, METAP2, GATB, COPS6, BORCS5, HACL1, PPP1R21, MCM10, CENPH, FCSK, FAM237A, BRIP1, DCTPP1, ERAL1, AP4E1, FSD1, JAK3, CBX1, UBE2L3, PIGA, ATP5MK, TAF15, JCHAIN, RAD17, PGPEP1, CEP43, CNOT6L, DMBT1, MAPK9, POLR2G, C1QBP, TICRR, ANAPC4, IKZF3, POLR2D, RABGGTB, NVL, LAP3, STX17, FOXP4, MLST8, C1orf50, PDIA5, TAF1, ITGA1, RNPEPL1, ARHGAP1, URGCP, ZNF224, PHC3, CD226, ZNF791, CDC42BPA, DNAJB11, GNAI2, MIA3, BCCIP, KPNA4, GTPBP3, MTX1, EIF1, RGPD1, PARP16, PDCD7, PIGK, TRA2B, CWF19L2, NCAPH2, CCDC88C, IREB2, GYS1, VIRMA, MBD4, TBC1D24, COX5A, PMS1, GLDC, LAMTOR5, SUPT6H, ZNF184, SNAP29, ARHGAP26, CHCHD2, PLEKHG2, ZNHIT6, COG8, RPA2, RASA2, TMEM263, ABR, EPN3, PA2G4, ZNF217, ARL1, PRP4K, CRYZL1, TBCA, MFGE8, BRIX1, MAPKBP1, MRM3, PALLD, UTP6, UBE2N, CD81, FHL2, A2ML1, STUB1, KATNBL1, PIGN, KMT5A, MRPL23, CLTB, AFTPH, LMNB2, TMUB1, ZNF77, STXBP1, ATG4B, LACRT, TRPT1, DYNLL1, SGO1, STING1, ITGA3, TROAP, ZWILCH, HDGFL2, RTN3, NMUR2, CEP76, CDC40, RNPC3, HPS4, SMYD3, MYL12A, ITFG1, BRD8, NSA2, NAA30, DHX35, MYH10, APAF1, EIPR1, NAP1L4, BAG5, BTN3A3, STK10, CCDC117, APBA2, PITPNA, CLIC1, DHX57, TANGO6, PPP1R12C, BECN1, EIF1AD, MND1, SENP2, USP42, CEP44, GPD1L, DTX2, FGFR1, BRAP, STRN3, COX6C, COL1A2, MRPL47, COPZ1, GBE1, NDUFS6, WDR59, STK11IP, MAD2L1, NPM1, CERS6, PLCB3, TMEM135, CD7, ZSCAN22, AKT1, FAM114A2, TRNAU1AP, HSPB1, IBA57, WWP2, STAT2, DHRS13, ZKSCAN8, RBMS1, TTF1, DNM2, RIPK3, TIMM44, NDUFV1, GPATCH11, MRPL43, MPHOSPH8, SH2D1A, KMT2D, ZNF462, ATXN1L, YPEL5, CD1C, MCCC2, EVI5L, STMN1, ZNF526, SUCLG2, DAG1, CTR9, CDCA5, PIP, ALG9, TBC1D23, ATIC, RFT1, CFAP20, EMC4, ZNF687, VLDLR, NCOA3, PYGB, IQSEC1, LEF1, PNPT1, TRMT44, BAP1, SMARCA1, FHL3, PIEZO1, GTPBP1, NCOA7, UGP2, SGPP1, DHX16, STAMBPL1, ANKS1A, STAT5B, TUBA1A, ARHGAP19, LONP2, DGKE, USP25, GAS7, MYG1, ATPAF1, NDUFA7, RAVER2, ARMC8, ALDH1A2, UNC13A, GABPA, SLC9A1, UNC119B, RAB39A, INIP, RPL35A, MED15, ARL8A, SCAPER, SRSF7, C2CD5, TAL1, HAL, ECHDC1, NSUN4, GFI1, CPOX, MCU, LAMP1, TLK1, GLS, PROSER2, EEF1AKMT4, SURF2, AP2M1, PTPN7, ACSS1, RETREG3, MLLT11, VPS39, FCF1, POLR1D, OXSR1, SENP6, GPATCH4, N4BP2, MRPL41, SPTBN2, ANKRD50, UCHL5, SLC1A4, TDP1, NUDT4, LRRC42, UBE4B, R3HCC1, GPAM, TET2, SFMBT1, PIN1, CCP110, NDUFB3, BANP, FAM117A, ZNF107, LRWD1, MRPL57, RDH14, HNRNPC, ARMC10, H1-5, EPHA3, SLC39A14, SUMO2, RASGRP2, RAD54L, DUSP3, PLXNB2, UBLCP1, KLHL22, DHX40, ZNF292, CBX2, NDC80, ABCB6, DDHD1, SEC11A, ZFP2, WDR83, MAIP1, CFAP410, MED6, CBFA2T2, GAS2, MAD2L2, ZNF264, SCAP, FARP2, FGD3, TIFA, EIF4E2, NDUFV2, ZKSCAN3, RBM3, ERAP2, ATP1B1, CAPZA2, ARHGAP32, CCNB2, PIGR, CUL2, TIMM23, ANP32A, ZNF444, PTRH1, ZNF101, FIG4, CTSG, NHERF1, TTC17, PIK3R1, MYLK, BCL7A, ZNF317, ERO1A, CLPP, MSI2, USP20, RPAP3, SEPHS1, AGAP2, DCXR, MTCL1, TOX4, PRIM1, PPM1H, TST, STX8, SPCS3, SYNJ1, FAM120C, AKAP13, MBLAC2, EHD4, KCMF1, DENR, PRMT7, TEX10, LGALS3BP, ZNF727, LIN37, HIPK1, CERT1, WDFY3, GLIPR2, SLC12A9, TALDO1, ACTR1B, GRK3, ZNHIT3, GRWD1, CD3D, RAD54B, RNF14, CAMK2D, ZBTB35, SSH2, XRCC3, KMT2B, CLGN, ACSL1, TREX1, SPATS2, MPRIP, GOSR2, FLVCR1, RETSAT, TMEM131, SENP7, ADGRE5, ZGRF1, TBCK, ECE1, CMPK2, DCAF13, CFAP97, TRIM32, ZBTB40, EPHB2, CWF19L1, PHF14, SNRPA, BET1, RCOR1, NAT1, VPS37A, LYRM7, ZRANB3, GPX1, FBXO38, FYTTD1, IMPA2, QSOX2, NADK, AVL9, CAMKK2, CSNK1A1, ZBTB14, TTC27, KLF16, DPY19L1, MRPL24, RNF10, MEF2D, UBXN7, PPFIA3, KIF18A, VMA12, EMC7, SNRPA1, CLK3, RPA3, RFTN1, ALDOC, DLG1, TBCCD1, PEAK1, RRAGD, NLRC3, AP1G2, NUDT16L1, MAP4, ZNF189, ENY2, DSC3, ZNF699, FKBP1A, RSAD1, DENND3, TANC1, MED23, SLC25A13, TREML2, PKP1, GDAP1, CHMP4B, CDK8, NEU3, MRPL15, RBM34, ECM1, LIMS1, COMMD9, HERC6, SNRNP25, MAN1B1, CDYL, PRUNE1, PECR, BMI1, GIMAP7, RBBP5, CENPB, TRPV2, SMYD5, PIK3CG, HARS1, TMED3, TTC1, CARD11, RPGR, MAP3K15, LCORL, SERPINA12, NUMB, TTC9C, RELCH, ZNF552, FCAMR, S100A10, ZNF681, MRPS28, TYW3, GLCCI1, SYNCRIP, STRA6, PPIL6, TARS2, CLN6, CENPV, FASTKD2, DENND4B, DYNC1I2, CSTA, MSH6, FAM234A, NOP16, DLG5, ZNF14, ZMAT5, SNAPIN, INPP5B, TUBB3, CDAN1, NUDT6, RASGRP1, SASH3, WASHC2C, FBXO7, YME1L1, C5orf24, PLEKHA1, CTSC, METTL5, ITCH
Column: media-3.xlsx-Supplementary_Table_2-Unnamed_1
Caption: the solid support. The total tally of identified proteins stood at 3602 (Figure 2A, **Supplementary Table 1**)

Genes (807): GFI1, NUDT4, PEAK1, MVK, CERS2, LYRM7, LGALS3BP, SPAST, RELCH, GTPBP1, BRIX1, AGK, CDCA5, DPY19L1, SFXN2, HACL2, PUM2, POLR2G, KPNA4, FBXO30, STXBP1, DGKE, RPA3, H1-5, DGKH, KMT2B, POLE3, PYGB, FARP2, INIP, ZMAT5, FAF1, MAP4K4, PATZ1, TMEM131, CFAP97, YPEL5, UBE2G2, BANP, BCL7A, LMO3, IGF1R, CWF19L2, RBM19, MRPL20, ADGRE5, FAM114A2, ANKS1A, PDHX, GPX1, TTC39C, ORC6, NSUN4, TTF1, ZGRF1, ANKRD50, ARHGAP26, UBLCP1, SNAP29, ZSCAN22, MRPL57, SPATS2, PRORP, RAD17, PPP1R21, ARHGAP9, GMPPA, COX6C, SENP7, RASGRP2, SLC1A4, HDAC7, NUDT6, CAMK2D, SLC9A1, TROAP, XTBD1, ERCC6, NCAPH2, LGALS8, TBC1D10A, AGFG2, BECN1, CRACD, POLR3F, DHX34, POLG, HIPK1, AKAP13, SURF2, USP42, APAF1, CTR9, MRPL41, RBM3, DHX35, PPP2R5E, TOLLIP, RNF14, ZNF444, AFTPH, DSCC1, GPS1, TTC9C, TIMM44, PKP1, CBX2, CHMP4B, CSTF2, CEBPE, DCTPP1, MLST8, G3BP2, SEC11A, UFD1, DDX59, ZKSCAN3, MAIP1, ZNF184, ZKSCAN8, TDP1, NAA30, APBA2, GTPBP3, CDC6, MACROD1, CTSC, COPZ1, NOP16, COMMD9, PITPNA, ZNF624, FYTTD1, DHX29, SCAPER, UBE4B, KIR3DL2, ADAM22, TTC17, CDC40, FGFR1, EMSY, PDCD7, SEPSECS, CHCHD2, DENND4B, SYNJ1, RBBP5, WDR75, CCNB2, ATF7IP, TMEM263, KPRP, ZNF699, STAT5B, MYLK, PTPN7, ARHGAP32, ZNF217, CLTB, SENP2, UBXN1, ZBTB35, MLLT11, RNPEPL1, ZNHIT6, TMEM231, PAXIP1, PLXNB2, ASPRV1, CD226, SUCLG2, CIRSR, HSPA14, AP1G2, FCAMR, STX8, NSD1, NDUFS6, TRPV2, ANP32A, ZNF526, TNFRSF8, IQSEC1, FHL2, MRM3, EDRF1, IREB2, TRNAU1AP, AP4E1, NSL1, EYA3, WDR59, VPS35, MFGE8, DCAF13, RBMS1, AGAP2, ZSCAN21, VGLL4, CCP110, TARS2, MRPL48, PPP1R12C, PPIL6, COPS6, ZNF77, SLAIN1, TANGO6, VPS39, GLS, STAMBPL1, UCHL5, CLPP, SGO1, LACRT, NAP1L4, CUL2, UGP2, NFAT5, ZNF813, ABCB6, LAP3, ITGA3, HACL1, PECR, RETREG3, USP25, MRPL43, NADK, AKT1, ZRANB2, ITGA1, PMS1, SLC25A13, BAP1, GPATCH11, DHX16, TTC27, PSME4, STING1, GCLM, MFN2, RTN3, MRPL15, MAPK1IP1L, ATP13A3, CKAP4, ENO2, ZBTB14, EIF1, UNC13A, LIMS1, IMPA2, FGD3, BORCS5, MPRIP, NHERF1, SCAP, LONP2, MED6, BRIP1, ATP1B1, SMYD3, NELFCD, SERPINA12, NEU3, STUB1, DENND6A, NSA2, WAC, KCTD5, REXO1, FZD5, ALDOC, KMT5A, ARHGAP19, MIA2, PIGR, CSTB, ECM1, NCEH1, COG8, RNPC3, ACTR10, ZNF559, BRAP, TOX4, EIF1AD, OXSR1, ZWINT, STAMBP, GTF2F1, PARP16, VPS41, SYNCRIP, R3HCC1, RFT1, TYW3, ZNF317, NPHP4, CREBBP, RO60, RIPK3, ZNF101, NLRC3, ASCC2, ANTXR1, TLK1, MAPT, YY1AP1, CEP43, ZNF160, DTX2, KMT2D, SIN3B, CENPV, TRA2B, GLIPR2, URGCP, STK11IP, NDUFV1, COL1A2, BMI1, MYG1, CARD11, ZWILCH, ATF1, ATXN7L2, MED31, TANC1, VIRMA, MTCL1, TUBGCP5, SS18, ALAD, RASA2, SNAPIN, FASTKD2, WWP2, TALDO1, PALD1, KLF16, STAT2, CAMKK2, DNM2, NPM1, KBTBD11, GGA3, FLVCR1, KATNBL1, OXCT1, A2ML1, TAF15, GPR85, GRK3, PA2G4, TANC2, DENR, MTX2, C1orf50, GPAM, N4BP2, DNAJB14, UTP6, CPAP, TUBB3, FBXL18, ZNF727, GNA15, PHC3, HPS4, WDFY3, ZRANB3, MRPS14, PHF14, NDUFV2, PEX6, SRSF7, PRAME, PEX3, CIAO1, STMN2, GPT2, RMI2, SFMBT1, RFTN1, FBRSL1, HERC6, MBD4, TAF1, CAPZA2, C5orf24, ZNF681, PUS3, RAB39A, BCCIP, GLDC, CDAN1, PIK3CG, TEX10, RPA2, TMUB1, BET1, MICU2, PRMT7, HLA-B, ARL8A, XRCC3, TPMT, MCU, PDIA5, NDC80, RGPD1, GDAP1, BAHD1, ACSS1, JUND, SREK1, NUMB, RAD54B, GPD1L, ZNF280C, GYS1, PGPEP1, TRIM32, FTSJ1, MSI2, ATXN1L, EPN3, TBCCD1, ITFG1, ATIC, CTSG, FCF1, DHRS13, TTC1, GATB, ZMIZ1, CLGN, GTF2F2, MED15, RDH14, CLN6, CRYZL1, EPHB2, STAT6, EIPR1, DMXL1, TREX1, TAL1, MAFK, ACSL1, RNF150, MRPL24, ATPAF1, BYSL, NPTN, APPBP2, ZNF107, MCM10, LEF1, PARP9, ATG4B, FSD1, NIPSNAP1, SPTBN2, CMPK2, PALLD, SUPT6H, ZKSCAN4, PLEKHA1, JAK3, RABGGTB, EEF1AKMT4, DTYMK, NAPA, PPM1H, CSNK2A1, ECE1, CFAP47, SYTL2, CNOT6L, RTTN, DHX57, ZNF215, LIG4, ACBD3, SUMO2, KLHL22, TMX4, CERT1, MND1, CCDC117, PRIM1, EIF5, EIF4E2, MARCHF5, BRD8, GAS2, GGA2, MCCC2, FIG4, PCCB, VMA22, DYNLL1, CLK3, HPF1, ZNF292, RPGR, RAD18, EMC7, GPATCH4, RIMOC1, ABR, AP2M1, PIGK, NMUR2, USP20, GOSR2, SNX27, EVI5L, MRPL47, ANKMY2, TLE4, HDGFL2, S100A10, DDHD1, LMBRD2, JCHAIN, ZNF654, MDH2, SLC12A9, SNRNP25, RETSAT, METTL5, NCOA7, MRPS28, DDX49, GBE1, BAG5, FBXO38, WASHC2C, RAB3IP, ITCH, MAP3K15, GIMAP7, CEP76, ZNF14, MTFR1L, DAG1, RASGRP1, SPCS3, AVL9, ZNF264, RSAD1, C1QBP, STRN3, ARL1, SNRPA, RASAL1, TSR3, PEX19, LZTS1, MBLAC2, FCSK, RLIG1, EMC4, ERAP2, YME1L1, MRPL23, FOXP4, NUDT16L1, CFAP410, GABPA, MIA3, DHX40, KPNA3, H1-10, IKZF3, CD81, SLC39A14, QTRT1, WDR37, KLK7, SMARCA1, DLG1, MAD2L1, PPIL1, DUSP3, VMA12, CCDC59, SELENOH, MTX1, ZNF552, EIF4A2, VLDLR, ZNF462, ABHD5, DCXR, GMEB2, NCOA3, ZFP2, SLC12A2, GRWD1, MED14, NCK1, NAT1, MED23, TMEM38B, DENND3, ITGB6, DNAJB11, ALDH1A2, PRUNE1, FAM117A, PLXND1, TST, CAST, UBXN7, ARMCX3, PIGN, GLCCI1, CABLES2, MEF2D, CPA4, TIMM23, ZBTB7A, SECISBP2, CDK8, HSPB1, AP1M1, SGPP1, MAPK9, HAL, PLCB3, HAGH, TBCK, IBA57, RAB3D, PMF1, RAD54L, RNF10, PROSER2, ZNF224, STRA6, NDUFB10, TRPT1, QSOX2, CBFA2T2, CMIP, MAP4, PRP4K, MAD2L2, POLR1D, CCDC125, GNAI2, L3HYPDH, PIN1, LCORL, TET2, UBE2L3, CLIC1, VPS37A, DHX33, NIT1, HNRNPC, METAP2, ARMC8, FAM234A, NDUFA5, KCMF1, ZNF189, PTRH1, TICRR, DSN1, ERAL1, UBXN6, CDYL, CFAP20, ECHDC1, UBE2N, CORO1B, ANO6, CERS6, TERF2, ARHGAP1, TBC1D24, CNNM3, SASH3, LRP4, SUDS3, STK10, SH2D1A, THAP4, ALG9, MSH6, NDUFB3, SCD5, PIK3R1, IRF2BPL, TMED3, FKBP1A, DMBT1, H2BC26, RNASEL, HARS1, PNPT1, TREML2, RAVER2, NMD3, UNC119B, TRMT44, CCDC88C, INPP5B, TUBA1A, FAM237A, CD3D, LMNB2, FHL3, COX5A, CSTA, DSC3, KIF18A, PLEKHG2, CD7, RIC8A, CEP44, RPAP3, EPHA3, SEPHS1, ZNF830, CWF19L1, STMN1, POLR2D, ANAPC4, ABRAXAS2, PICALM, ERO1A, MYL12A, TMEM135, NDUFA7, STX17, HADH, TBCA, USP37, ZNF791, FTH1, ZBTB40, ATP5MK, TAOK3, MYH10, ZNF687, MAN1B1, FBXO7, CENPB, TBC1D23, DYNC1I2, RBM34, WDR83, GAS7, LAMP1, LRRC42, PIGA, BICD2, MPHOSPH8, SSH2, PDK1, CENPF, PIP, NRROS, LRWD1, SBSN, BTN3A3, RPL35A, PKM, ZNF672, EHD4, LAMTOR5, GLRX5, CBX1, SMYD5, NVL, RCOR1, C2CD5, CDC42BPA, SENP6, NDUFS3, MAGOHB, LYZ, ACTR1B, GPAA1, FLII, ZC3H3, TIFA, CPOX, SBNO2, SNRPA1, UQCRFS1, PIEZO1, TMEM201, DLG5, LRRC41, CSNK1A1, CD1C, ZBTB17, LIN37
Column: media-3.xlsx-Supplementary_Table_2-Unnamed_24
Caption: the solid support. The total tally of identified proteins stood at 3602 (Figure 2A, **Supplementary Table 1**)

Genes (789): GTPBP1, JCHAIN, ARHGAP26, MRPL15, COPZ1, RPAP3, ZNF280C, FAM117A, SGO1, KBTBD11, ERCC6, PTPN7, LMNB2, MRPL23, FGFR1, ZKSCAN4, THAP4, LONP2, PIK3R1, TIFA, ZNF624, AVL9, IQSEC1, NSA2, ARHGAP19, FZD5, DHX40, MSI2, DMXL1, ECE1, CEP43, NDUFS6, SFXN2, NFAT5, ZNF687, FARP2, PRP4K, SPCS3, TET2, GLIPR2, UBE4B, ZFP2, GLCCI1, UBE2N, SLAIN1, MED23, APPBP2, ZC3H3, LRRC41, HERC6, MAP4, H2BC26, ABR, RASAL1, NDUFV1, RBM19, BAP1, SNX27, PMS1, NCEH1, LAP3, GLS, PLEKHG2, CENPH, RTTN, ACTR1B, STX8, VPS39, R3HCC1, NHERF1, CD81, RASA2, PARP9, SBSN, ZGRF1, CCDC125, EIF4A2, PICALM, SUCLG2, TDP1, COG8, CPA4, BYSL, DHRS13, MAD2L1, DHX34, WASHC2C, FGD3, TLK1, ATG4B, TTC17, CREBBP, NDUFV2, MIA3, MLLT11, SURF2, FASTKD2, HIPK1, BAG5, ZBTB7A, ZNF14, FYTTD1, ZNF462, MSH6, A2ML1, MAFK, BCCIP, ZNF292, RGPD1, SNRPA1, BECN1, GABPA, TMEM201, HDAC7, COG4, EPN3, PLXNB2, RPGR, PNPT1, GMPPA, SIN3B, LMO3, RAD54B, LRP4, VPS37A, BCL7A, TTC27, SCD5, CD226, CFAP47, PPIL6, DENR, NLRC3, CSTA, CHCHD2, CMIP, CNOT6L, INIP, ABRAXAS2, AGK, TAL1, AFF1, RPA2, NELFCD, AFTPH, MRPL24, NDUFA7, YY1AP1, SERPINA12, TBCK, FBXO30, FBRSL1, BRAP, FAM120C, SENP7, STK10, PIEZO1, ERO1A, AKT1, FBXO38, TICRR, FHL2, ENO2, SLC12A9, RFTN1, UBE2G2, STAT6, PRORP, CSNK2A1, MFN2, NAT1, YPEL5, TBCA, SLC12A2, CTSC, MND1, ATP13A3, ATPAF1, RLIG1, ZRANB2, BICD2, NMD3, ANKMY2, CCDC59, ANKRD50, RSAD1, GAS2, NMUR2, SMYD3, GATB, PSME4, RAB3D, FTSJ1, EPHA3, RDH14, TBC1D24, XTBD1, MTCL1, RO60, TAOK3, ATP5MK, ATIC, DPY19L1, PEX6, EIPR1, DYNLL1, ZNF101, LIMS1, ABCB6, APAF1, ZNF317, NIT1, EEF1AKMT4, AP4E1, ZNF184, POLR3F, DLG5, MARCHF5, TBCCD1, PDK1, ALDH1A2, TNFRSF8, CCP110, SRSF7, MYH10, NDUFB3, TSR3, TLE4, PPP2R5E, GPR85, IREB2, TANC2, BET1, BANP, LYRM7, ZMAT5, RETREG3, TMUB1, PEX3, HACL1, SBNO2, WDR75, SYNJ1, CABLES2, PDCD7, TMEM231, PLEKHA1, UGP2, CRYZL1, INPP5B, DNM2, RNF10, ITGA3, DTX2, PUM2, ZMIZ1, VLDLR, TREX1, FBXL18, HAL, KCMF1, SGPP1, SYTL2, POLR2D, AP1M1, CCDC88C, STMN1, TBC1D10A, MRPL43, MVK, RAB3IP, ANO6, CUL2, SNRPA, CEP44, LGALS3BP, HARS1, STX17, RAD18, PDIA5, ADAM22, LIN37, DSCC1, ITFG1, BRIP1, N4BP2, FAM114A2, ANAPC4, NAP1L4, ERAP2, DCTPP1, PYGB, PUS3, TMED3, GTF2F2, SCAP, GGA2, ZNF224, FHL3, SUDS3, VMA12, GMEB2, PALLD, ALG9, EMC7, H1-5, ERAL1, TROAP, ANKS1A, CBX1, RBM34, CPOX, UQCRFS1, CHMP4B, ITGA1, S100A10, CDCA5, CFAP410, C5orf24, ZRANB3, MED6, TTC1, POLE3, USP20, NSL1, CFAP97, ATF7IP, RETSAT, CLTB, PIGK, TIMM23, USP42, RNPC3, MLST8, LAMP1, ARL1, CD3D, RAD17, JAK3, MRPL47, UBLCP1, MTX2, G3BP2, KMT5A, GDAP1, STAT2, HSPA14, ACTR10, FBXO41, CLN6, MRPL20, ZBTB14, WDR83, LAMTOR5, XRCC3, VPS35, IBA57, KMT2B, MRPS28, ZNF160, MAP4K4, VMA22, DSN1, LEF1, MED14, CAPZA2, MAPK1IP1L, ORC6, PRUNE1, AKAP13, GPT2, HSPB1, CDYL, TRMT44, EVI5L, CDK8, COX6C, DUSP3, PIGR, SFMBT1, EHD4, FCF1, L3HYPDH, TUBGCP5, ACSS1, USP37, MACROD1, DDX49, NCOA7, MED15, UNC13A, DGKH, KLHL22, FAF1, PHC3, HNRNPC, TAF15, BORCS5, CNNM3, NSD1, COMMD9, ZNF215, PLCB3, BMI1, TERF2, PRAME, CTSG, QTRT1, SS18, EMSY, SUPT6H, SREK1, ZNF699, PARP16, RIC8A, PPFIA3, MAD2L2, SPAST, CIRSR, SSH2, CWF19L1, ZNF654, BAHD1, DHX33, MTFR1L, TMEM263, GAS7, SYNCRIP, PIN1, TAF1, STRA6, CSTF2, AP1G2, NUDT6, NEO1, STXBP1, ALAD, SCAPER, STMN2, AGFG2, UNC119B, FCSK, TMEM38B, CARD11, NVL, CBFA2T2, STING1, PRIM1, C2CD5, MBLAC2, RNF150, GPAM, MAPT, CERT1, SH2D1A, ATF1, SENP6, DHX35, TPMT, ASPRV1, C1QBP, NRROS, PAXIP1, OXSR1, MFGE8, DMBT1, RIPK3, NARS1, ACSL1, EIF5, STRN3, ZBTB35, GLRX5, KMT2D, MED31, UBXN1, GBE1, STAMBP, DYNC1I2, NCOA3, CENPF, HPF1, CEBPE, PECR, UCHL5, CCDC117, APBA2, SELENOH, POLG, GFI1, MRPL57, FSD1, DNAJB14, CLK3, CSNK1A1, NDUFB10, RCOR1, CLIC1, ZNF526, SNAPIN, METTL5, YME1L1, RNASEL, ZKSCAN3, TUBB3, CIAO1, EYA3, FTH1, PITPNA, CERS2, NDC80, MBD4, DSC3, KLF16, WDR37, RNPEPL1, RASGRP1, MPRIP, ENY2, GPATCH11, NIPSNAP1, PKP1, ZNF77, TTF1, HDGFL2, TARS2, PIGA, EPHB2, GRWD1, USP25, KLK7, NSUN4, POLR1D, HADH, ZNF217, FIG4, MYLK, NEU3, NUDT16L1, CD7, ZKSCAN8, CENPV, ITCH, BRIX1, CLGN, DHX57, CFAP20, ACBD3, WDFY3, PEX19, ZWILCH, ECM1, ATXN7L2, CCNB2, ZNF264, H1-10, PROSER2, NUDT4, TTC39C, MYL12A, VGLL4, METAP2, PALD1, VIRMA, KIR3DL2, DHX29, STK11IP, CLPP, GYS1, MYG1, TEX10, RIMOC1, ATP1B1, DLG1, CRACD, ADGRE5, PPIL1, IGF1R, ANTXR1, SPATS2, EMC4, NPM1, MCU, NAPA, TMEM131, WAC, NCAPH2, PIK3CG, LIG4, RAB39A, KCTD5, ZNF813, TRA2B, DCXR, DNAJB11, ZNF552, STUB1, MRPS14, RASGRP2, RABGGTB, TANC1, MAPK9, GPD1L, CPAP, ZNF444, CORO1B, SLC25A13, GPS1, PRMT7, TMX4, GTF2F1, TYW3, ARHGAP9, HAGH, LMBRD2, SNAP29, ARHGAP1, TRNAU1AP, ZBTB17, DENND3, ZWINT, PA2G4, CD1C, CKAP4, ZNHIT3, HLA-B, GNAI2, RAD54L, OXCT1, GPAA1, BRD8, IMPA2, DDHD1, SEPSECS, MRM3, LZTS1, ARMC10, NPHP4, GPX1, MCM10, PIGN, ZNF559, MAIP1, ANP32A, SMYD5, PTRH1, FLVCR1, BTN3A3, TREML2, TANGO6, NDUFS3, ATXN1L, VTA1, ALDOC, MRPL48, SEC11A, MAN1B1, SNRNP25, URGCP, NCK1, PPM1H, ZBTB40, ZNF830, NAA30, GLDC, SLC1A4, DAG1, TRIM32, DDX59, PHF14, CENPB, SENP2, QSOX2, MTX1, GRK3, COX5A, POLR2G, TOX4, FAM186A, UTP6, ARMCX3, RFT1, HACL2, MAGOHB, CDC42BPA, CERS6, NDUFA5, FBXO7, UBXN6, ECHDC1, CDC6, GCLM, PATZ1, IKZF3, TRPT1, KIF18A, UBE2L3, CBX2, NADK, RPL35A, PGPEP1, PKM, MPHOSPH8, TBC1D23, IRF2BPL, ASCC2, FKBP1A, ZNF672, RBMS1, TOLLIP, EDRF1, SEPHS1, WWP2, SMARCA1, KPNA3, FLII, RMI2, DTYMK, TTC9C, NUMB, AGAP2, CAST, CTR9, PMF1, STAT5B, FOXP4, LRRC42, ZNF791, DGKE, RRAGD, RNF14, PEAK1, LCORL, ARHGAP32, COPS6, NOP16, EIF1, RTN3, LRWD1, FAM234A, PLXND1, CWF19L2, SUMO2, CDC40, TRPV2, DENND4B, GTPBP3, VPS41, TALDO1, ARL8A, WDR59, MRPL41, MAP3K15, NPTN, HPS4, RBBP5, CAMKK2, LGALS8, ZSCAN21, AP2M1, CEP76, ZNHIT6, EIF4E2, SLC9A1, MIA2, REXO1, SECISBP2, MICU2, TIMM44, RPA3, PPP1R12C, KPNA4, STAMBPL1, SLC39A14, DHX16, GGA3, GPATCH4, DENND6A, CAMK2D, ZNF189, GNA15, RELCH, MEF2D, ABHD5, RBM3, FAM237A, ZNF107, ZNF681, DCAF13
Column: media-3.xlsx-Supplementary_Table_2-Unnamed_47
Caption: the solid support. The total tally of identified proteins stood at 3602 (Figure 2A, **Supplementary Table 1**)

Paper: PMC10055316 (part 1 of 2)
